Paper: PMC12132614
Source: Rummagene, which extracts columns of genes from supplementary tables. Genes are given as human symbols even where the study used another organism, and not in the table's order.

Column: v1.xml-TABLE_3-Gene
Genes (14): BRIP1 TP53 APC MEN1 RAD51D MLH1 RAD51C PTEN PMS2 ATM CHEK2 BRCA2 RET BRCA1
